Paper: PMC12396615
Gene lists read by software from the paper's tables and supplementary files (Rummagene). Names were converted to human gene symbols, whatever the organism studied; row order is not kept.

Column: WRR-33-0.nxml-TABLE_1-Primary_antibody_specificity
Genes (7): CD4, CDH1, FLG, KRT10, KRT14, KRT16, PCNA
